Paper: PMC11185763
Gene lists read by software from the paper's tables and supplementary files (Rummagene). Names were converted to human gene symbols, whatever the organism studied; row order is not kept.

Column: nihpp-2024.06.07.597892v1.nxml-Table_1-Gene_Name
Genes (8): SMAD9, STAT5A, TGFBR3, STAT5B, SCNN1A, TGFBR2, SOCS2, CISH
